Paper: PMC9498140
Source: Rummagene, which extracts columns of genes from supplementary tables. Genes are given as human symbols even where the study used another organism, and not in the table's order.

Column: entropy-24-01205.nxml--No; entropy-24-01205.nxml--Unnamed_0
Caption: the performance of BROMLDE and IMODE, the AVG and STD results are presented in **Table 9**  Results of BROMLDE and IMODE on F1–F10 of CEC 2020 benchmark functions (20D)Unimodal Function/Multimodal Shifted and Rotated FunctionsF1STDF2F3F4Hybrid FunctionsF5F6F7Composition FunctionsF8F9F10Total Statistics (+/−/=)
Genes (8): ATP5PF F10 F2 F3 F5 F7 F8 F9
